Paper: PMC12150308
Gene lists read by software from the paper's tables and supplementary files (Rummagene). Names were converted to human gene symbols, whatever the organism studied; row order is not kept.

Column: pr4c00971_si_002.xlsx-Table_S1-Unnamed_2
Genes (599): ABO, ACE, ACOX1, ACSL1, ACTN4, ADGRV1, ADIPOQ, ADRA2A, AFAP1, AGBL2, AIDA, AIF1, AIF1L, AKAP12, AKR1B10, ALDH2, ALDH3A1, ALMS1, AMDHD2, AMFR, AMIGO1, AMN, ANGPTL7, ANKRA2, ANXA1, ANXA5, AOC1, ARG2, ARHGAP30, ARID3A, ARID4B, ARL13B, ARMCX2, ARNT, ARSA, ART5, ARTN, ATF2, ATF4, ATP1B2, ATP1B3, ATP1B4, ATP2B4, ATP5F1D, ATP5PO, ATP6V1D, ATP6V1G2, ATRN, B3GAT3, BABAM1, BAMBI, BCAT2, BCL2L11, BCL7A, BCL7B, BEX3, BHLHE40, BHMT2, BID, BIRC2, BLOC1S2, BMAL1, BMP6, BRD1, BRD2, BRD3, BRME1, BSND, BTLA, C1QTNF6, C2CD2L, CA7, CA8, CACNA1C, CACNB1, CADPS, CALY, CASQ2, CBLN1, CBS, CBX2, CCDC28A, CCNE1, CD164L2, CD3D, CD3E, CD82, CDAN1, CDC123, CDC25A, CDH22, CDH23, CDH4, CDHR1, CDK1, CDKL5, CEACAM18, CEACAM20, CEACAM3, CEBPA, CEBPB, CEP112, CEP152, CEP164, CEP350, CGA, CGN, CHEK2, CHP1, CHRM1, CIMIP4, CINP, CLEC2L, CLINT1, CLSPN, CLSTN1, CLTA, CNTF, CNTNAP4, COL24A1, COL4A4, COL9A2, COPB2, COPE, CORO6, CPLX2, CPTP, CREB3, CREBZF, CRHR1, CRTAP, CRX, CSH1, CTLA4, CTNNA1, CXCL14, CYB5A, CYP24A1, CYTH3, DAND5, DCC, DCDC2C, DCLRE1C, DCUN1D1, DCUN1D2, DDA1, DDX1, DDX25, DDX39A, DDX4, DDX53, DEFB116, DEFB118, DENND2B, DGKZ, DHODH, DIPK1C, DLL4, DNAJA1, DNAJB8, DNLZ, DOC2B, DOCK9, DRC8, DTX2, DUOX2, DUSP29, ECSCR, EDEM2, EFNA1, EIF5A, ELAVL4, ENOPH1, ENPEP, EP300, EPGN, EPHA10, EPHX2, ERCC1, EREG, ERVV-1, ESPL1, ESR1, EVI2B, EVPL, EXOSC10, FBN2, FDX2, FEN1, FES, FGF20, FGF3, FGF6, FGF7, FGF9, FH, FHIP2A, FLI1, FMR1, FOS, FOSB, FRMD7, FSHB, FUOM, FZD10, FZD8, GABARAPL1, GABRA4, GAD1, GAD2, GADD45B, GAGE2A, GAMT, GART, GATA3, GATD3, GBA1, GBP2, GBP4, GBP6, GFOD2, GGA1, GHRHR, GID8, GIP, GIPR, GJA8, GLI2, GLIPR1, GLP1R, GLT8D2, GNGT1, GNPDA1, GPKOW, GPR101, GRIN2B, GSTM4, GSTP1, GTF2IRD1, GUCY2C, GUK1, H2AP, HADH, HDAC8, HDAC9, HEBP1, HIF1A, HIP1, HK2, HLA-E, HMGCS1, HMMR, HNF1A, HSD17B3, HSP90B1, HTR1A, HTR1B, ID4, IDI2, IFIT1, IFNL1, IFNL2, IFNW1, IGDCC3, IGFL4, IGLON5, IKZF2, IL10RA, IL11, IL12RB1, IL12RB2, IL13, IL13RA2, IL15RA, IL17F, IL1A, IL2, IL20, IL20RB, IL21R, IL22RA1, IL24, IL25, IL2RB, IL2RG, IL3, IL31, IL33, IL36A, IL3RA, IL4, IL5, IL9, IMPG1, INSL3, ISM2, ITGB1BP1, ITIH5, ITPRIP, IVD, IZUMO1, JMJD1C, KCNC4, KCNH2, KCNIP4, KDM3A, KHDC3L, KIAA1549, KIAA1549L, KIAA2013, KIF20B, KIRREL1, KLK12, KLK3, KLRC1, KRT14, KRT17, KRT6C, KRT8, LAMA1, LELP1, LIF, LILRA4, LMOD2, LPCAT2, LRFN2, LRP2, LRP2BP, LRRC38, LRTM1, LSM1, LSM8, LTA4H, LTO1, LYAR, LYPD1, LYPLA2, MAEA, MAGEA3, MAGED1, MANSC4, MAP1LC3A, MAP1LC3B2, MAPK13, MAPRE3, MAPT, MCTS1, MDH1, MED21, METAP1, MFAP3, MGLL, MLLT1, MMP15, MMUT, MN1, MNAT1, MORF4L1, MORF4L2, MORN4, MPI, MRPL24, MRPL28, MRPL46, MRPL52, MRPS16, MTHFD2, MTHFSD, MTPN, MTR, MUCL3, MYH4, MYH7B, MYL1, MYL6B, MYOM2, NAPRT, NCLN, NEDD9, NENF, NFATC3, NFKB2, NGF, NLGN1, NLGN2, NME1, NMRK2, NOS2, NPR1, NRN1, NRTN, NRXN3, NUBP1, NUDT10, NUDT15, NUDT2, NUP50, NXPE4, NXPH1, OGT, OMP, OSBPL2, OTOA, PADI4, PAFAH1B3, PALLD, PALM3, PBK, PCARE, PCNA, PDE1C, PDE4D, PDIA2, PDIA5, PDRG1, PDXDC1, PECR, PFDN2, PFDN6, PGLYRP1, PGLYRP4, PHLDB2, PIBF1, PITHD1, PLCB1, PMCH, PNMA2, PNPT1, POLR2A, PPIE, PPM1A, PPT1, PRAME, PRC1, PREB, PRKAG3, PRKCQ, PROCR, PRSS53, PRUNE2, PSG1, PSMA1, PSMC3, PSMD1, PSMD5, PSPN, PTK7, PTPN9, PTTG1, RAB3GAP1, RAB6B, RAC3, RALB, RANBP2, RANGAP1, RAP1A, RAPGEF2, RASA1, RASGRF1, RBM19, RBM25, RBPMS, RELB, REPS1, REST, REXO2, RGS8, RICTOR, RIPK4, RLN1, RNF168, RNF31, RNF4, RPA2, RPGR, RPL14, RPS10, RRP15, RTKN2, RYR1, SAG, SAP18, SAT1, SATB1, SCARB1, SCGB2A2, SCIN, SCN2A, SCN2B, SCN3A, SCN3B, SCP2, SCT, SEMA6C, SERPINB5, SFTPA1, SH3GL3, SHC1, SHD, SHH, SHPK, SIGLEC15, SIRT1, SIRT5, SKIC2, SLAMF1, SLC12A2, SLC1A4, SLC28A1, SLC34A3, SLC44A4, SMC3, SMPDL3B, SNU13, SNX18, SNX5, SOWAHA, SOX2, SOX9, SPESP1, SPINK8, SPRED2, SPRR1B, SPTBN2, SSB, SSBP1, SSH3, ST8SIA1, STEAP4, STOML2, STX1B, STX5, STXBP1, SYNGAP1, TAGLN3, TAP1, TARM1, TBR1, TCL1B, TCP11, TDO2, TERF1, TEX101, TFAP2A, TIGAR, TJP3, TK1, TLR1, TLR2, TLR4, TMED1, TMED10, TMED4, TMOD4, TMPRSS11B, TNPO1, TOP1MT, TP53INP1, TP73, TPBGL, TPM3, TPPP2, TPRKB, TPSG1, TPT1, TRAF3, TRAF3IP2, TRIM26, TRPV3, TSLP, TSPAN1, TSPAN15, TSPAN7, TTN, TUBB3, TXK, TXNL1, TYRP1, UBQLN3, UGDH, UHRF2, UNC5D, UNG, UPK3A, UPK3BL1, UROS, VIPR1, VSTM2B, VSTM2L, VTCN1, WASL, XRCC4, YAP1, YY1, ZCCHC8, ZNF174, ZNF75D, ZNF830, ZP4

Column: pr4c00971_si_003.xlsx-Table_S2-Unnamed_2
Genes (2307): A1BG, AAMDC, AARSD1, ABCA2, ABHD14B, ABL1, ABRAXAS2, ACAA1, ACADM, ACADSB, ACAN, ACE2, ACHE, ACOT13, ACP1, ACP5, ACP6, ACRBP, ACRV1, ACTA2, ACTN2, ACVRL1, ACY1, ACY3, ACYP1, ADA, ADA2, ADAM12, ADAM15, ADAM22, ADAM23, ADAM8, ADAM9, ADAMTS1, ADAMTS13, ADAMTS15, ADAMTS16, ADAMTS4, ADAMTS8, ADAMTSL2, ADAMTSL4, ADAMTSL5, ADCYAP1R1, ADD1, ADGRB3, ADGRD1, ADGRE1, ADGRE2, ADGRE5, ADGRF5, ADGRG1, ADGRG2, ADH1B, ADH4, ADM, AFM, AFP, AGER, AGR2, AGR3, AGRN, AGRP, AGT, AGXT, AHCY, AHNAK, AHNAK2, AHSA1, AHSG, AHSP, AIFM1, AK1, AK2, AKR1B1, AKR1C4, AKR7L, AKT1S1, AKT2, AKT3, ALCAM, ALDH1A1, ALDH5A1, ALPI, ALPP, AMBN, AMBP, AMIGO2, AMOT, AMOTL2, AMPD3, AMY2A, AMY2B, ANG, ANGPT1, ANGPT2, ANGPTL1, ANGPTL2, ANGPTL3, ANGPTL4, ANK2, ANKMY2, ANKRD54, ANPEP, ANXA10, ANXA11, ANXA2, ANXA3, ANXA4, AOC3, AP1G2, AP2B1, AP3B1, AP3S2, APBB1IP, APCS, APEX1, APLP1, APOA1, APOA2, APOA4, APOB, APOBR, APOC1, APOD, APOE, APOF, APOH, APOL1, APOM, APP, APPL2, APRT, ARAF, ARB2A, AREG, ARF6, ARFIP1, ARG1, ARHGAP1, ARHGAP25, ARHGAP45, ARHGAP5, ARHGEF1, ARHGEF10, ARHGEF12, ARHGEF5, ARL2BP, ARSB, ART3, ASAH1, ASAH2, ASGR1, ASGR2, ASPN, ASPSCR1, ASRGL1, ASS1, ATG16L1, ATG4A, ATOX1, ATP1B1, ATP5IF1, ATP6AP2, ATP6V1F, ATP6V1G1, ATRAID, ATRN, ATXN10, ATXN2, ATXN2L, ATXN3, AXIN1, AXL, AZI2, AZU1, B2M, B3GNT7, B4GALT1, B4GAT1, BACC1, BACH1, BAG3, BAG4, BAG6, BAIAP2, BANK1, BATF, BAX, BCAM, BCAN, BCAT1, BCHE, BCL2, BCL2L1, BCL2L15, BCR, BDNF, BECN1, BGLAP, BGN, BIN2, BLMH, BLNK, BLOC1S3, BLVRB, BMP10, BMP4, BMPER, BNIP2, BNIP3L, BOC, BOLA1, BPIFA2, BPIFB1, BPIFB2, BRAP, BRDT, BRK1, BRSK2, BSG, BST1, BST2, BTC, BTD, BTN1A1, BTN2A1, BTN3A2, C19orf12, C1GALT1C1, C1QA, C1QBP, C1QL2, C1QTNF1, C1QTNF5, C1QTNF9, C1R, C1RL, C1S, C1orf116, C1orf56, C2, C2orf69, C3, C4BPB, C5, C6orf58, C7, C8B, C9, C9orf40, CA1, CA11, CA12, CA13, CA14, CA2, CA3, CA4, CA5A, CA6, CA9, CABP2, CACNA1H, CACNB3, CACYBP, CALB1, CALB2, CALCA, CALCB, CALCOCO1, CALCOCO2, CAMKK1, CAMLG, CAMSAP1, CANT1, CAPG, CAPN3, CAPS, CARHSP1, CASC3, CASP1, CASP10, CASP2, CASP3, CASP4, CASP7, CASP8, CASP9, CAT, CBLIF, CBLN4, CC2D1A, CCAR2, CCDC134, CCDC50, CCDC80, CCER2, CCL11, CCL13, CCL14, CCL15, CCL16, CCL17, CCL18, CCL19, CCL2, CCL20, CCL21, CCL22, CCL23, CCL24, CCL25, CCL26, CCL27, CCL28, CCL3, CCL4, CCL5, CCL7, CCL8, CCN1, CCN2, CCN3, CCN4, CCN5, CCND2, CCS, CCT5, CD101, CD109, CD14, CD160, CD163, CD164, CD177, CD1C, CD2, CD200, CD200R1, CD207, CD209, CD22, CD226, CD244, CD248, CD27, CD274, CD276, CD28, CD2AP, CD300A, CD300C, CD300E, CD300LF, CD300LG, CD302, CD33, CD34, CD36, CD38, CD3G, CD4, CD40, CD40LG, CD46, CD48, CD5, CD55, CD58, CD59, CD5L, CD6, CD63, CD69, CD7, CD70, CD72, CD74, CD79B, CD80, CD83, CD84, CD86, CD8A, CD93, CD99, CD99L2, CDA, CDC26, CDC27, CDC37, CDC42BPB, CDCP1, CDH1, CDH15, CDH17, CDH2, CDH3, CDH5, CDH6, CDHR2, CDHR5, CDK5RAP3, CDKN1A, CDKN2D, CDNF, CDON, CDSN, CEACAM1, CEACAM16, CEACAM19, CEACAM21, CEACAM5, CEACAM6, CEACAM8, CELA2A, CELA3A, CELSR2, CEMIP2, CEND1, CENPF, CEP170, CEP20, CEP290, CEP43, CEP85, CERT1, CES1, CES2, CES3, CETN2, CETN3, CFB, CFC1, CFD, CFH, CFHR2, CFHR4, CFHR5, CFI, CFP, CGREF1, CHAC2, CHAD, CHCHD10, CHCHD6, CHGA, CHGB, CHI3L1, CHIT1, CHL1, CHLSN, CHM, CHMP1A, CHMP6, CHRDL1, CHRDL2, CIAPIN1, CILP, CIRBP, CIT, CKAP4, CKB, CLASP1, CLC, CLEC10A, CLEC11A, CLEC12A, CLEC14A, CLEC1A, CLEC1B, CLEC3B, CLEC4A, CLEC4C, CLEC4D, CLEC4G, CLEC4M, CLEC5A, CLEC6A, CLEC7A, CLGN, CLIC5, CLIP2, CLMP, CLNS1A, CLPP, CLPS, CLSTN2, CLSTN3, CLU, CLUL1, CMC1, CMIP, CNDP1, CNGB3, CNP, CNPY2, CNPY4, CNST, CNTN1, CNTN2, CNTN3, CNTN4, CNTN5, CNTNAP2, COCH, COL15A1, COL18A1, COL1A1, COL28A1, COL2A1, COL3A1, COL4A1, COL5A1, COL6A3, COL9A1, COLEC12, COMMD1, COMMD9, COMP, COMT, COQ7, CORO1A, COX5B, COX6B1, CPA1, CPA2, CPA4, CPAP, CPB1, CPB2, CPE, CPM, CPOX, CPPED1, CPQ, CPVL, CPXM1, CPXM2, CR1, CR2, CRACR2A, CRADD, CREG1, CRELD1, CRELD2, CRH, CRHBP, CRIM1, CRIP2, CRIPTO, CRISP2, CRISP3, CRKL, CRLF1, CRNN, CRTAC1, CRTAM, CRYBB1, CRYBB2, CRYGD, CRYM, CRYZL1, CSDE1, CSF1, CSF1R, CSF2, CSF2RA, CSF2RB, CSF3, CSF3R, CSNK1D, CSNK2A1, CSPG4, CSPG5, CSRP3, CST1, CST3, CST5, CST6, CST7, CSTB, CTBS, CTF1, CTHRC1, CTRB1, CTRC, CTRL, CTSB, CTSC, CTSD, CTSE, CTSF, CTSH, CTSL, CTSO, CTSS, CTSV, CTSZ, CUZD1, CWC15, CX3CL1, CXADR, CXCL1, CXCL10, CXCL11, CXCL12, CXCL13, CXCL16, CXCL17, CXCL3, CXCL5, CXCL6, CXCL8, CXCL9, CYB5R2, CYTL1, DAAM1, DAB2, DAG1, DAPK2, DAPP1, DARS1, DBH, DBI, DBN1, DBNL, DCBLD2, DCN, DCTD, DCTN1, DCTN2, DCTN6, DCTPP1, DCXR, DDAH1, DDC, DDHD2, DDI2, DDR1, DDT, DECR1, DENR, DFFA, DGCR6, DGKA, DHPS, DHRS4L2, DIABLO, DIPK2B, DKK1, DKK3, DKK4, DKKL1, DLG4, DLGAP5, DLK1, DLL1, DMD, DMP1, DNAJA2, DNAJA4, DNAJB1, DNAJB14, DNAJB2, DNAJB6, DNAJC21, DNAJC6, DNAJC9, DNER, DNM1, DNM3, DNMBP, DNPEP, DNPH1, DOK1, DOK2, DPEP1, DPEP2, DPP10, DPP4, DPP6, DPP7, DPT, DPY30, DRAXIN, DRG2, DSC2, DSCAM, DSG2, DSG3, DSG4, DTD1, DTNB, DTX3, DTYMK, DUSP3, DUT, DXO, DYNC1H1, DYNLT1, DYNLT3, EBAG9, ECE1, ECHDC3, ECHS1, ECI2, ECM1, EDA2R, EDAR, EDDM3B, EDF1, EDIL3, EDN1, EDNRB, EEF1D, EFCAB14, EFEMP1, EFHD1, EFNA4, EFNB2, EGF, EGFL7, EGFLAM, EGFR, EGLN1, EHBP1, EHD3, EIF1AX, EIF2AK2, EIF2AK3, EIF2S2, EIF4B, EIF4E, EIF4EBP1, EIF4G1, EIF4G3, EIF5, ELAC1, ELN, ELOA, ELOB, ENAH, ENDOU, ENG, ENO1, ENO2, ENO3, ENOX2, ENPP2, ENPP5, ENPP6, ENPP7, ENSA, ENTPD2, ENTPD5, ENTPD6, ENTR1, EPB41L5, EPCAM, EPHA1, EPHA2, EPHA4, EPHB4, EPHB6, EPN1, EPO, EPPK1, EPS8L2, ERBB2, ERBB3, ERBB4, ERBIN, ERC2, ERI1, ERMAP, ERN1, ERP29, ERP44, ESAM, ESM1, ESYT2, EVI5, EXTL1, EZR, F10, F11, F11R, F12, F13B, F2, F2R, F3, F7, F9, FABP1, FABP2, FABP3, FABP4, FABP5, FABP6, FABP9, FADD, FAM13A, FAM171A2, FAM171B, FAM20A, FAM3B, FAM3C, FAM3D, FAP, FARSA, FAS, FASLG, FBLN2, FBP1, FCAMR, FCAR, FCER1A, FCER2, FCGR2A, FCGR2B, FCGR3B, FCN1, FCN2, FCRL1, FCRL2, FCRL3, FCRL5, FCRL6, FCRLB, FDX1, FETUB, FGA, FGD3, FGF12, FGF16, FGF19, FGF2, FGF21, FGF23, FGF5, FGFBP1, FGFBP2, FGFBP3, FGFR2, FGFR4, FGL1, FGR, FHIT, FIS1, FKBP14, FKBP1B, FKBP4, FKBP5, FKBP7, FKBPL, FLRT2, FLT1, FLT3, FLT3LG, FLT4, FMNL1, FN1, FNDC1, FNTA, FOLH1, FOLR1, FOLR2, FOLR3, FOXJ3, FOXO1, FOXO3, FRMD4B, FRZB, FST, FSTL1, FSTL3, FTCD, FUCA1, FURIN, FUS, FUT1, FUT8, FXN, FXYD5, FYB1, GABARAP, GADD45GIP1, GAL, GALNT10, GALNT2, GALNT3, GALNT5, GALNT7, GAPDH, GAS2, GAS6, GASK1A, GAST, GATD3, GBP1, GC, GCC1, GCG, GCHFR, GCLM, GCNT1, GDF15, GDF2, GDNF, GET3, GFAP, GFER, GFRA1, GFRA2, GFRA3, GFRAL, GGACT, GGCT, GGH, GGT1, GGT5, GH1, GH2, GHR, GHRL, GIGYF2, GIMAP7, GIMAP8, GIPC2, GIPC3, GIT1, GKN1, GLA, GLB1, GLO1, GLOD4, GLRX, GLRX5, GLYR1, GM2A, GMFG, GMPR, GMPR2, GNAS, GNE, GNLY, GNPDA2, GOLGA3, GOLM2, GOPC, GORASP2, GOT1, GP1BA, GP1BB, GP2, GP5, GP6, GPA33, GPC1, GPC5, GPD1, GPHA2, GPI, GPIHBP1, GPNMB, GPR158, GPR15LG, GPR37, GPRC5C, GRAP2, GRHPR, GRIK2, GRK5, GRN, GRP, GRPEL1, GRSF1, GSAP, GSN, GSR, GSTA1, GSTA3, GSTT2B, GTPBP2, GUCA2A, GUSB, GYS1, GZMA, GZMB, GZMH, HAGH, HAO1, HARS1, HAVCR1, HAVCR2, HBEGF, HBQ1, HBZ, HCLS1, HDDC2, HDGF, HDGFL2, HEG1, HEPACAM2, HEPH, HEXIM1, HGF, HGFAC, HGS, HHEX, HIP1R, HJV, HLA-A, HLA-DRA, HMBS, HMCN2, HMGCL, HMOX1, HMOX2, HNMT, HNRNPK, HNRNPUL1, HPCAL1, HPGDS, HPSE, HRAS, HRC, HRG, HS1BP3, HS3ST3B1, HS6ST1, HS6ST2, HSBP1, HSD11B1, HSD17B14, HSDL2, HSPA1A, HSPA2, HSPB1, HSPB6, HSPG2, HTRA2, HYAL1, HYOU1, ICA1, ICAM1, ICAM2, ICAM3, ICAM4, ICAM5, ICOSLG, IDO1, IDS, IDUA, IFI30, IFIT3, IFNAR1, IFNG, IFNGR1, IFNGR2, IFNLR1, IFT20, IGBP1, IGDCC4, IGF1R, IGF2BP3, IGF2R, IGFBP1, IGFBP2, IGFBP3, IGFBP4, IGFBP6, IGFBP7, IGFBPL1, IGHMBP2, IGSF21, IGSF3, IGSF8, IGSF9, IKBKG, IL10, IL10RB, IL12B, IL13RA1, IL15, IL16, IL17A, IL17C, IL17D, IL17RA, IL17RB, IL18, IL18BP, IL18R1, IL18RAP, IL19, IL1B, IL1R1, IL1R2, IL1RAP, IL1RN, IL20RA, IL22, IL2RA, IL31RA, IL32, IL33R, IL34, IL36G, IL36R, IL4R, IL5RA, IL6, IL6R, IL6ST, IL7, IL7R, ILKAP, IMMT, IMPA1, IMPACT, ING1, INHBB, INHBC, INPP1, INPP5D, INPP5J, INPPL1, INSL4, INSL5, INSR, IPCEF1, IQGAP2, IRAG2, IRAK1, IRAK4, ISLR2, ISM1, IST1, ITGA11, ITGA2, ITGA5, ITGA6, ITGAL, ITGAM, ITGAV, ITGAX, ITGB1, ITGB1BP2, ITGB2, ITGB5, ITGB6, ITGB7, ITGBL1, ITIH1, ITIH3, ITIH4, ITM2A, ITPA, ITPR1, JAM2, JAM3, JCHAIN, JPT2, JUN, KAZALD1, KAZN, KCTD5, KDR, KEL, KHK, KIAA0319, KIF1C, KIF22, KIFBP, KIR2DL2, KIR2DL3, KIR2DS4, KIR3DL1, KIR3DL2, KIRREL2, KIT, KITLG, KLB, KLF4, KLHL41, KLK1, KLK10, KLK11, KLK13, KLK14, KLK15, KLK4, KLK6, KLK7, KLK8, KLKB1, KLRB1, KLRD1, KLRF1, KLRK1, KRT18, KRT19, KRT5, KYAT1, KYNU, L1CAM, L3HYPDH, LACRT, LACTB2, LAG3, LAIR1, LAIR2, LAMA4, LAMB1, LAMP1, LAMP2, LAMP3, LAMTOR5, LAP3, LARP1, LAT, LAT2, LATS1, LAYN, LBP, LBR, LCAT, LCN15, LCN2, LCP1, LDLR, LDLRAP1, LECT2, LEFTY2, LEO1, LEP, LEPR, LETM1, LGALS1, LGALS3, LGALS3BP, LGALS4, LGALS8, LGALS9, LGMN, LHB, LHPP, LIFR, LILRA2, LILRA3, LILRA5, LILRA6, LILRB1, LILRB2, LILRB4, LILRB5, LIPF, LMNB1, LMNB2, LMOD1, LONP1, LPA, LPL, LPO, LPP, LRCH4, LRG1, LRIG1, LRIG3, LRP1, LRP11, LRPAP1, LRRC25, LRRC37A2, LRRC59, LRRFIP1, LRRN1, LRTM2, LSP1, LTA, LTB, LTBP2, LTBP3, LTBR, LUZP2, LXN, LY6D, LY75, LY9, LY96, LYN, LYPD3, LYPD8, LYSMD3, LYVE1, LYZL2, LZTFL1, M6PR, MAD1L1, MAG, MAMDC2, MAMDC4, MAN1A2, MAN2B2, MANEAL, MANF, MANSC1, MAP2, MAP2K1, MAP2K6, MAP3K5, MAP4K5, MAPK9, MAPKAPK2, MARCO, MASP1, MATN2, MATN3, MAVS, MAX, MB, MBL2, MCAM, MCEE, MCEMP1, MCFD2, MDGA1, MDK, MECR, MED18, MEGF10, MEGF11, MEGF9, MELTF, MEP1A, MEP1B, MEPE, MERTK, MESD, MET, METAP1D, METAP2, MFAP3L, MFAP4, MFAP5, MFGE8, MGMT, MIA, MICALL2, MIF, MILR1, MINDY1, MINK1, MITD1, MKI67, MLN, MME, MMP1, MMP10, MMP12, MMP13, MMP3, MMP7, MMP8, MMP9, MNDA, MOCS2, MOG, MORC3, MPHOSPH8, MPIG6B, MPO, MPRIP, MRC1, MRI1, MRPL58, MSLN, MSMB, MSR1, MSRA, MST1, MSTN, MTDH, MTIF3, MTSS1, MTSS2, MTUS1, MUC13, MUC16, MUC2, MVK, MXRA8, MYBPC1, MYBPC2, MYCBP2, MYDGF, MYH9, MYL11, MYL3, MYL4, MYO6, MYO9B, MYOC, MYOM1, MYOM3, MZB1, MZT1, NAA10, NAA80, NAAA, NACC1, NADK, NAGA, NAGK, NAGPA, NAMPT, NAP1L4, NARS1, NBL1, NBN, NCAM1, NCAM2, NCAN, NCF2, NCK2, NCR1, NCR3LG1, NCS1, NDRG1, NDST1, NDUFA5, NDUFB7, NDUFS6, NEB, NECAP2, NECTIN1, NECTIN2, NECTIN4, NEDD4L, NEFL, NEK7, NELL1, NELL2, NEO1, NEXN, NFASC, NFAT5, NFATC1, NFE2, NFIC, NFKB1, NFKBIE, NFU1, NFX1, NFYA, NGFR, NGRN, NHERF1, NHERF2, NHLRC3, NID1, NID2, NINJ1, NIT1, NIT2, NME3, NMI, NMNAT1, NMT1, NOMO1, NOP56, NOS1, NOS3, NOTCH1, NOTCH2, NOTCH3, NPC2, NPDC1, NPHS1, NPHS2, NPL, NPM1, NPPB, NPPC, NPTN, NPTX1, NPTX2, NPTXR, NPY, NRCAM, NRGN, NRP1, NRP2, NSFL1C, NT5C, NT5C1A, NT5C3A, NT5E, NTF3, NTF4, NTRK2, NTRK3, NUB1, NUCB2, NUDC, NUDT16, NUDT5, NUMB, NXPH3, OBP2B, OCLN, ODAM, OFD1, OGA, OGFR, OGN, OLFM4, OLR1, OMD, OMG, OPHN1, OPLAH, OPTC, ORM1, OSCAR, OSM, OSMR, OSTN, OTUD6B, OTUD7B, OXCT1, OXT, P4HB, PACS2, PADI2, PAEP, PAFAH2, PAG1, PAGR1, PAIP2B, PAK4, PALM, PALM2AKAP2, PAM, PAMR1, PAPPA, PARD3, PARK7, PARP1, PAXX, PBLD, PBXIP1, PCBD1, PCBP2, PCDH1, PCDH12, PCDH17, PCDH7, PCDH9, PCDHB15, PCOLCE, PCSK7, PCSK9, PCYT2, PDAP1, PDCD1, PDCD1LG2, PDCD5, PDCD6, PDCL2, PDE5A, PDGFA, PDGFB, PDGFC, PDGFRA, PDGFRB, PDIA3, PDIA4, PDLIM5, PDLIM7, PDP1, PDZD2, PDZK1, PEAR1, PEBP1, PECAM1, PENK, PEPD, PER3, PF4, PFDN4, PFKFB2, PGA4, PGD, PGF, PGLYRP2, PGM2, PGR, PHACTR2, PHLDB1, PHOSPHO1, PHYKPL, PI16, PI3, PIBF1, PIGR, PIK3AP1, PIK3IP1, PIKFYVE, PILRA, PILRB, PINLYP, PKD1, PKD2, PKLR, PKN3, PLA2G10, PLA2G15, PLA2G1B, PLA2G2A, PLA2G4A, PLA2G7, PLAT, PLAU, PLAUR, PLB1, PLCB2, PLEKHO1, PLG, PLIN1, PLIN3, PLPBP, PLSCR3, PLTP, PLXDC1, PLXDC2, PLXNA4, PLXNB2, PLXNB3, PM20D1, PMM2, PMS1, PMVK, PNLIP, PNLIPRP1, PNLIPRP2, PNMA1, PODXL, PODXL2, POF1B, POLR2F, POMC, PON1, PON2, PON3, POSTN, PPBP, PPCDC, PPIB, PPIF, PPL, PPM1B, PPM1F, PPME1, PPP1CC, PPP1R12A, PPP1R12B, PPP1R14A, PPP1R14D, PPP1R2, PPP1R9B, PPP2R5A, PPP3R1, PPY, PQBP1, PRAP1, PRCP, PRDX1, PRDX2, PRDX3, PRDX5, PRDX6, PRELP, PRG2, PRG3, PRKAB1, PRKAR1A, PRKAR2A, PRKD2, PRKG1, PRKRA, PRL, PRND, PROC, PROK1, PROS1, PRR4, PRR5, PRRT3, PRSS2, PRSS22, PRSS27, PRSS8, PRTFDC1, PRTG, PRTN3, PSAP, PSAPL1, PSCA, PSIP1, PSMD9, PSME1, PSME2, PSMG3, PSMG4, PSRC1, PSTPIP2, PTEN, PTGDS, PTGES2, PTGR1, PTH, PTH1R, PTN, PTP4A3, PTPN1, PTPN6, PTPRB, PTPRC, PTPRF, PTPRH, PTPRK, PTPRM, PTPRN2, PTPRR, PTPRS, PTPRZ1, PTRHD1, PTS, PTX3, PVALB, PVR, PXDNL, PXN, PYDC1, PYY, PZP, QDPR, QPCT, QSOX1, RAB10, RAB11FIP3, RAB27B, RAB2B, RAB33A, RAB37, RAB39B, RAB44, RAB6A, RABEP1, RABEPK, RABGAP1L, RAD23B, RAD51, RALY, RANBP1, RARRES1, RARRES2, RASSF2, RBFOX3, RBKS, RBM17, RBP1, RBP2, RBP5, RBP7, RBPMS2, RCC1, RCOR1, RECK, REEP4, REG1A, REG1B, REG3A, REG3G, REG4, RELT, REN, RET, RETN, RFC4, RGCC, RGL2, RGMA, RGMB, RGS10, RHOC, RIDA, RIGI, RILP, RILPL2, RLN2, RNASE1, RNASE10, RNASE3, RNASE4, RNASE6, RNASEH2A, RNASET2, RNF149, RNF41, RNF43, RNF5, ROBO1, ROBO2, ROBO4, ROR1, RP2, RPE, RRAS, RRM2, RRM2B, RSPO1, RSPO3, RTBDN, RTN4IP1, RTN4R, RUVBL1, RWDD1, S100A11, S100A12, S100A13, S100A14, S100A16, S100A3, S100A4, S100G, S100P, SAA4, SAFB2, SAMD9L, SART1, SAT2, SAXO6, SBSN, SCAMP3, SCARA5, SCARB2, SCARF1, SCARF2, SCG2, SCG3, SCGB1A1, SCGB3A1, SCGB3A2, SCGN, SCLY, SCN4B, SCPEP1, SCRG1, SCRIB, SCRN1, SDC1, SDC4, SDCCAG8, SDHB, SDK2, SEC31A, SEL1L, SELE, SELENOP, SELL, SELP, SELPLG, SEMA3F, SEMA3G, SEMA4C, SEMA4D, SEMA7A, SEPTIN3, SEPTIN7, SEPTIN8, SEPTIN9, SERPINA1, SERPINA11, SERPINA12, SERPINA3, SERPINA4, SERPINA5, SERPINA6, SERPINA7, SERPINA9, SERPINB1, SERPINB6, SERPINB8, SERPINB9, SERPINC1, SERPIND1, SERPINE1, SERPINE2, SERPINF1, SERPINF2, SERPING1, SERPINH1, SERPINI1, SERPINI2, SESTD1, SETMAR, SEZ6, SEZ6L, SEZ6L2, SF3B4, SFRP1, SFRP4, SFTPA2, SFTPD, SGSH, SH2B3, SH2D1A, SH3BGRL2, SH3BP1, SH3GLB2, SHBG, SHISA5, SHMT1, SIAE, SIGLEC1, SIGLEC10, SIGLEC5, SIGLEC6, SIGLEC7, SIGLEC8, SIGLEC9, SIL1, SIRPA, SIRPB1, SIRT2, SIT1, SKAP1, SKAP2, SLA2, SLAMF6, SLAMF7, SLAMF8, SLC13A1, SLC16A1, SLC27A4, SLC39A14, SLC39A5, SLC4A1, SLC51B, SLIRP, SLIT2, SLITRK1, SLITRK2, SLITRK6, SLK, SLMAP, SLURP1, SMAD1, SMAD2, SMAD3, SMAD5, SMARCA2, SMNDC1, SMOC1, SMOC2, SMPD1, SMPD3, SMPDL3A, SMS, SMTN, SNAP23, SNAP25, SNAP29, SNAPIN, SNCA, SNCG, SNED1, SNRPB2, SNX15, SNX2, SNX9, SOD1, SOD2, SOD3, SORBS1, SORCS2, SORD, SORT1, SOST, SPAG1, SPARC, SPARCL1, SPART, SPINK1, SPINK2, SPINK4, SPINK5, SPINK6, SPINT1, SPINT2, SPINT3, SPOCK1, SPON1, SPON2, SPP1, SPRING1, SPRR3, SPRY2, SPTLC1, SRC, SRP14, SRPK2, SRPX, SSC4D, SSC5D, SSNA1, ST13, ST3GAL1, ST6GAL1, STAB2, STAM, STAMBP, STAT2, STAT5B, STAU1, STC1, STC2, STIP1, STK11, STK24, STK4, STX16, STX3, STX4, STX6, STX7, STX8, STXBP3, SUGP1, SUGT1, SULT1A1, SULT2A1, SUMF1, SUMF2, SUOX, SUSD1, SUSD2, SUSD4, SUSD5, SV2A, SWAP70, SYAP1, SYT1, SYTL4, TAB2, TACC3, TACSTD2, TADA3, TAFA5, TALDO1, TANK, TARBP2, TARS1, TAX1BP1, TBC1D17, TBC1D23, TBC1D5, TBCA, TBCB, TBCC, TBL1X, TCL1A, TCN1, TCN2, TCOF1, TCTN3, TDP1, TDRKH, TEF, TEK, TET2, TF, TFF1, TFF2, TFF3, TFPI, TFPI2, TFRC, TG, TGFA, TGFB1, TGFB2, TGFBI, TGFBR1, TGFBR2, TGFBR3, TGM2, TGOLN2, THAP12, THBD, THBS2, THBS4, THOP1, THPO, THRAP3, THSD1, THTPA, THY1, TIA1, TIE1, TIGIT, TIMD4, TIMM10, TIMM8A, TIMP1, TIMP2, TIMP3, TIMP4, TINAGL1, TIPE2, TJAP1, TLR3, TMCO5A, TMED8, TMEM106A, TMEM132A, TMEM25, TMPRSS11D, TMPRSS15, TMPRSS5, TMSB10, TNC, TNF, TNFAIP2, TNFAIP8, TNFRSF10A, TNFRSF10B, TNFRSF10C, TNFRSF11A, TNFRSF11B, TNFRSF12A, TNFRSF13B, TNFRSF13C, TNFRSF14, TNFRSF17, TNFRSF19, TNFRSF1A, TNFRSF1B, TNFRSF21, TNFRSF4, TNFRSF6B, TNFRSF8, TNFRSF9, TNFSF10, TNFSF11, TNFSF12, TNFSF13, TNFSF13B, TNFSF14, TNFSF8, TNFSF9, TNIP1, TNN, TNNI3, TNR, TNXB, TOM1L2, TOMM20, TOP1, TOP2B, TOR1AIP1, TP53, TP53BP1, TP53I3, TPD52L2, TPK1, TPMT, TPP1, TPPP3, TPR, TPSAB1, TPSD1, TRAF2, TRAF3, TRDMT1, TREH, TREM2, TREML1, TREML2, TRIAP1, TRIM21, TRIM24, TRIM25, TRIM40, TRIM5, TRIM58, TSC1, TSC22D1, TSHB, TSNAX, TSPAN8, TSPYL1, TST, TTF2, TTR, TWF2, TXLNA, TXN, TXNDC15, TXNDC5, TXNDC9, TXNRD1, TYMP, TYRO3, UBAC1, UBE2B, UBE2L6, UBE2Z, UBXN1, UFD1, ULBP2, UMOD, UNC79, UPB1, UROD, USO1, USP25, USP28, USP47, USP8, UXS1, VAMP5, VAMP8, VASH1, VASN, VASP, VAT1, VAV3, VCAM1, VCAN, VCPKMT, VEGFA, VEGFB, VEGFC, VEGFD, VGF, VIM, VIT, VMO1, VNN1, VNN2, VPS28, VPS37A, VPS4B, VPS53, VSIG10, VSIG10L, VSIG2, VSIG4, VSIR, VSNL1, VSTM1, VTA1, VTI1A, VWA1, VWA5A, VWC2, VWC2L, VWF, WARS1, WAS, WASF1, WASF3, WASHC3, WDR46, WFDC1, WFDC12, WFDC2, WFIKKN1, WFIKKN2, WIF1, WNT9A, WWP2, XCL1, XG, XIAP, XPNPEP2, YARS1, YES1, YJU2, YOD1, YTHDF3, YWHAQ, ZBP1, ZBTB16, ZBTB17, ZFYVE19, ZHX2, ZNRD2, ZNRF4, ZP3, ZPR1
